Paper: PMC12183823
Gene lists read by software from the paper's tables and supplementary files (Rummagene). Names were converted to human gene symbols, whatever the organism studied; row order is not kept.

Column: 12950_2025_Article_449.nxml-Table_1-Gene
Genes (6): IL18 TNF MRC1 IL6 SOCS3 GAPDH
